Paper: PMC7756311
Source: Rummagene, which extracts columns of genes from supplementary tables. Genes are given as human symbols even where the study used another organism, and not in the table's order.

Column: 292_2020_Article_884.nxml--Betroffenes_Gen
Caption: der chILD berichtet. Eine Übersicht der derzeit relevantesten genetischen Veränderungen bei chILD gibt Tab. **3**ABCA3COPACSF2RACSF2RBFilamin AFOXF1GATA2MARS (Methionyl-tRNA-Synthetase)NKX2‑1NSMCE3OAS1SFTBSFTCSLCA7TBX4TMEM173SCL34A2
Genes (10): ABCA3, COPA, CSF2RA, CSF2RB, FOXF1, GATA2, NSMCE3, OAS1, STING1, TBX4
